Paper: PMC11086901 (part 2 of 6)
Gene lists read by software from the paper's tables and supplementary files (Rummagene). Names were converted to human gene symbols, whatever the organism studied; row order is not kept.

Column: pbio.3002607.s027.xlsx-ADvsCO-S4_Data_Differentially_expressed_proteins_genes_in_MSBB-BM36_All-ADs_vs_Control
Genes (2261): CHMP4A, CFAP36, FSCN1, MRPL2, DDX17, SARS2, NCAN, PRUNE2, RASL12, CTSZ, UNC13A, GBP2, S100A4, DTX3, PSMA7, CD2AP, PGLS, GJA1, COQ10B, POLR2I, BSCL2, STX2, AGAP2, PRDX6, COA6, HIBADH, ASH2L, FZD7, STIP1, MGST3, RNASET2, SMPD3, GGACT, NDUFA7, S100A10, TIMM13, UBE4B, ITGAX, ACADM, TOMM70, UPF1, CYP4F11, SPTBN4, CCT8, UQCRC2, HADHB, DSG2, PRDX1, GPRC5B, OXSR1, SAMD14, RRAS, TPBGL, CLIP1, OSBPL1A, CD276, DHX15, RPRD2, RBKS, SMCHD1, AGPAT1, AK1, BASP1, PLXNB2, ATP1A3, VPS25, DYNC1H1, KIAA1191, NDUFC1, STAMBPL1, NPC2, IGSF11, RRP15, AASDHPPT, SCAMP2, ANKRD46, AP2A1, PURA, NEDD1, TUBB4A, EHD1, HDDC3, SLC9A9, NUB1, NUP107, SDHC, CAVIN1, C1QTNF5, STXBP1, MRPS9, NHEJ1, FYCO1, HNMT, MIEF1, ALDH7A1, CRYGS, ACOT7, BCAM, SCARA3, IGFBP5, AIFM3, PATL1, BBS1, WDR1, IFI35, PTER, RAB3GAP1, SNX33, EZR, CYRIB, KIF21A, CDH4, SMAP2, MTTP, SELENBP1, CHL1, FDX2, TLN1, VPS13A, CDH20, EPHA5, ENTPD2, NGEF, GLS2, GRK3, SNRNP70, IGSF8, PLEC, HSPB8, CUL3, AP1G1, GRM8, GBA2, COX5B, HEPACAM, PCNA, MAP4, AFG3L2, ARPC3, MBNL2, SOD1, LRRC57, PGM2, HS1BP3, SGTB, LRTM2, SLC12A7, NAXD, GRK5, RASA1, SQSTM1, SP100, EPG5, GDF10, SRGAP3, SULT4A1, EMILIN2, SYT3, NUP58, HSPE1-MOB4, KPNB1, SLC22A23, INPPL1, SEC14L2, UBE2D3, ARFGEF2, PLCB3, SFT2D3, PPP1CB, LAIR1, BCR, PRP4K, UBE2Z, CEP170B, SLC7A8, TPD52L2, PTPN6, BAX, CDK5R1, SNN, GPKOW, OLFM1, INPP5F, FGF12, MSN, KRAS, ARHGEF9, KATNAL1, RAPGEF4, DERA, MED28, RAB32, PDE4A, TAX1BP1, HSPB1, KCNB1, CAP2, PPP1R12A, PTPRS, DYNLL1, ARL3, TMT1B, SSH2, PLCG2, NECAP1, EEA1, GPAA1, DGKB, HNRNPM, RAD50, PLA2G6, GABRG2, CAPS, SRGAP2, MAP1LC3A, DIRAS2, CHD4, RPH3A, TPI1, SLC7A2, ITGB4, CTHRC1, STRIP1, SATB2, TRPM4, TUB, PPP1R37, LETMD1, CAND2, FARP2, CAPZA2, LAMTOR2, BTBD8, OMG, SFXN1, BIRC2, PRRT1, DLGAP1, AP3S1, RAP2A, KIF5C, ITGA5, LMNA, ADAM11, NUDT5, TIMM10B, VARS1, MRTFA, IPO5, MYL12B, DOCK3, HSPA4, ABHD16A, NTMT1, FKBP5, SCN8A, TLR3, ZBED1, TMX3, HLA-DRB1, SYK, JPT1, GNAZ, TMEM126A, NAA15, GGPS1, TP53BP2, NCKIPSD, GRB10, SNX30, EPS8L2, KIAA0513, NR2C2, PMM1, PMPCB, LPIN1, PHKA1, TMX4, STK32C, CNEP1R1, NCALD, CYBA, OLFML3, PGD, SMAP1, AAK1, CSNK2A1, CACNG3, CDK11B, ENO1, CD44, TAOK1, GBE1, ALDH3B1, DLG3, ASIC2, NEK7, COX7A2L, SLC15A4, FGD4, PDZD2, MRPS16, PISD, BIRC6, RABGEF1, PEDS1-UBE2V1, EPN1, ALDH16A1, KIF13A, HVCN1, WASF3, IKBKB, OGFR, FECH, MICALL2, CKAP5, BPNT1, TRA2B, SNX13, RALB, SYNGR1, MCC, WASL, DFFA, PHACTR4, SCRIB, TAPBP, TRPV2, UQCC1, ARL6IP4, CLNS1A, NUBP1, RHBDF1, SV2B, DNAJC30, TUBB, MAP7D1, ACSF2, HMOX2, NELFE, PIR, TRIM32, SGCD, ARCN1, SAFB2, ICA1L, TMEM245, PLEK, PDK3, VAV2, APLNR, DOCK11, CSK, MAPK3, ADAM17, SSPN, DLGAP4, DLAT, ACYP2, RAB34, ITGB2, PPP2R5C, GIMAP5, TOMM40, UNC119B, SDHAF4, ANKMY2, SEMA3B, PPFIBP1, SLC25A3, DNM1, CLASP2, STMN1, C2CD5, UGP2, SH3RF1, CYFIP2, MAP3K10, NDUFA11, ACTN1, ALDH9A1, STRAP, PGBD5, SLC25A27, RAVER1, CORO1A, VPS51, CAMKK2, ATP1B1, S1PR1, MLC1, UROS, DPP10, EIF3H, NLK, LSM2, AP3M2, C11orf68, GYG2, WDR45, C9orf78, PTPN12, SLC25A5, STX1A, SYNGR3, UQCRB, VASN, WASHC3, MRPS35, RPL23A, CD14, TGFB2, STIM2, ANXA4, TRAF2, ALDOA, ADSS2, GSR, NDUFA9, TMEM33, PDLIM3, PPHLN1, FARSB, CDH10, ITGB1, CLEC2L, RNF146, MRPL39, NCEH1, OGDHL, LARS1, SBF1, SLC1A1, FARP1, DAB2, ATP6V1A, PAK1, TNFAIP2, CRNKL1, CA8, HMGCS1, HDAC1, RBM4, PNPO, HUWE1, CASKIN1, PLOD2, ANKFY1, NEK6, BZW2, GRIA2, FHL1, NEBL, ELOB, ARMC8, MAP2K4, TIPRL, TMEM43, DBI, PPM1H, PSD2, HDGF, EPB41L5, COMT, CPVL, SCAI, PPFIA1, ANXA2, UQCC2, FOLR2, BAG3, SMOC1, CAMSAP3, TECPR1, GPM6A, ASS1, GFRA2, MRPS30, PDCD6IP, ARHGAP26, ASIC1, RGS7BP, NAP1L5, CCNYL1, ADGRL1, STARD7, TFEB, ALDH1L2, OPCML, CCAR1, TBC1D24, FNTA, MYO1C, VPS53, HECTD4, DLGAP3, RPS8, TJP1, OSBPL3, DPYSL4, CSNK2B, CTSF, NDUFB7, BABAM2, PICK1, MTCH2, C2orf72, HNRNPA2B1, WDR19, JAKMIP3, DENND1A, ARHGAP17, ADD2, FAM114A1, FRY, ISYNA1, UBE2K, AFG2A, PTPN13, PAK2, IFI16, USP14, SNRPD3, TRAPPC6B, ATP5MJ, RAB29, PSME1, KIF13B, CTDSP1, GNA11, AKR1C3, LRRTM3, PARK7, GALK1, BRSK1, NPEPPS, ITCH, CACNG2, HTT, SEC23A, FBXO41, RGL2, SF3B1, NUP214, KIF5A, CRMP1, DNAJC19, TRAPPC4, CDC42BPA, CRYL1, EXOC6, NECTIN2, WFS1, PLEKHF2, DGKG, NPL, BLVRA, ARFGAP3, IPO8, NDUFA13, HK1, HECW1, WDR33, AVL9, AP1B1, ADAM23, IL16, KPNA4, NXN, MRE11, NDP, PSMF1, VDAC2, RUVBL2, SNX14, SLC25A46, TNR, LIMS1, RLBP1, USP32, ADGRB2, FGF1, TPD52L1, PGS1, TUBA8, ITPRID2, THTPA, MAX, AHSP, HSBP1, SEZ6L, EIF4G3, PORCN, NDUFS2, PIH1D1, CNNM3, STEEP1, BPNT2, IQSEC3, NRN1, PGP, ARPP19, UBE2L6, EXOSC5, COX6B1, TMEM115, ECE1, OXR1, CAPN2, SH2D3C, CYRIA, BRAF, TIMM8B, CD99, ACSL1, SLC5A3, MAST3, SNRPG, CSMD2, CAV1, ARPC1B, POMK, TRIP4, ATP6V1C1, SAMD4A, EML6, EXOC8, SFN, SOD3, CYTH2, ADORA1, STAT5A, TMEM141, PDLIM2, NACC2, NT5C2, PDCD4, SGTA, ARHGEF40, QPRT, RTN3, FBXL2, AKAP8L, COXFA4, MBOAT7, SLC25A14, TAF7, PI16, PRKCE, NHERF1, ALOX5, RECQL, PSMB4, HAGH, EVI5L, JUP, POLR2M, STK10, LARP1, NPTX2, SHMT1, GRM2, MAP2K3, CPNE9, NEMF, PLPP6, ACBD5, PPP6R2, GATM, ELK1, F11R, BRD4, PTPN18, LIMK1, PRKCA, SH3GLB2, ATP11A, DUSP3, LYRM9, TEAD1, PPM1A, FRS3, PRPF19, SMIM13, NHP2, CPNE4, SYNM, PFDN6, SYT5, CMC1, NXF1, CANX, NECAB1, GBP1, LRIG1, PRKACB, SYT7, AAMP, EPHX4, NDUFA2, MAP4K4, AASS, EEF1A1, PRAF2, PSMA5, COL25A1, RNPS1, KLC2, UBR3, BDH2, RASSF8, CPT1A, FERMT3, ZNF483, CUL2, VIM, LGALS1, ITPKB, KIF3A, USP35, MIDEAS, FBXO44, TGFBR3, AGRN, TMEM70, PRKG1, ARHGAP44, NIBAN2, MGARP, LRPPRC, OLFM3, RDH14, PPP2R1A, NES, STARD3, KGD4, SLC27A3, CARS1, HOPX, ETNK1, SFRP1, CYFIP1, HSPA12A, CTNNA1, FXYD7, SH3PXD2A, HOMER3, SDC4, LCP2, SLK, GRIA3, URGCP, STAU2, DYNLT3, HNRNPH3, VANGL2, SYP, CSNK1E, LYN, PRKAB2, SSB, OXCT1, CSNK1A1, CROCC, SMC3, DDHD1, DNASE2, CAMSAP2, PRMT3, VCP, SRSF6, PMPCA, PLIN4, ABRACL, MYO1F, SCD5, RPRD1B, MTMR7, LYRM4, PTBP1, NDUFA5, SLC25A33, USP47, ARC, SP3, HCN1, TMEM223, PLXDC2, SGIP1, HRAS, NDC1, CCT5, LSM7, MAP4K3, STAT5B, RPS3A, NDUFA10, TM7SF2, NMT2, ATG2B, ANKRD28, TUSC2, MATN2, MAP1A, LCP1, ACSL3, DMXL2, CARMIL1, ACAP3, FGL2, OSBPL11, ATAD1, SLC33A1, SUCLA2, REPS2, JAM2, PPP1R7, MADD, ERLEC1, MDGA2, MAPK12, CDC42BPB, AIDA, PGGT1B, TRIM9, PIPOX, HMGN1, CSMD1, CNTNAP1, PSMC4, MRPS24, GNA12, PDGFRB, AMPD2, NUDT12, HMOX1, PPP6C, PDE12, PAXX, ACSM5, ATG9A, SAMHD1, RHBDL1, KIF3C, TAOK2, C10orf105, UFC1, LRRC40, ASAP3, RCC2, ACTL6A, TUBB3, RAB3IL1, SRPX, SLC7A11, NF1, COA7, TAX1BP3, CYP46A1, CXCL14, SNU13, BBS7, IK, TAP1, CREG2, TRAPPC10, DIS3L2, GLUL, DLG1, TPP2, RPS6KA5, FBLIM1, ALDH1L1, OMA1, FBL, PPP2R2C, MTRF1, AVEN, CAPN7, RPS6, FGD1, RNF213, SPOCK2, NDUFB9, DAP3, EXOC4, VAMP3, RELL1, YWHAQ, YY1, WIPF2, FCGBP, NDUFV2, AGTPBP1, CORO6, ADGRB1, NF2, COG7, ITM2C, RAPGEF2, STAT6, USP39, PTPRM, PRMT2, RANBP6, MDK, IRGQ, ARHGAP12, PTEN, SLC1A3, AP3B1, ASNS, MRPS2, CD58, ERBIN, TMEM63B, TMOD3, DNAJC8, CADM3, GSTP1, PLP1, FAXC, RAP1GAP2, MAPRE3, KCTD12, SBF2, CSNK1D, REEP1, CADPS, DHX30, PIRT, EXOC5, TAF5, AQP4, SLC25A40, LZIC, LGALS9, POLDIP3, MTIF2, PFKP, TNS3, ATXN2L, RASA2, TSPAN7, PHKB, NECAP2, SREK1, ANKRD35, USP15, SERF2, NME7, SAP30BP, NDUFS3, NCOA1, MTX2, KIAA1549L, BOLA3, GPNMB, TPM1, PHKA2, LMNB1, ABLIM1, SHD, LSM6, APOO, PGPEP1, HCLS1, NDUFS4, IMPDH2, PSMB8, UBA52, CASP7, NINJ1, CAMSAP1, CDIPT, SYNPO, CAPNS1, ABI3BP, PDXK, SPP1, RNF141, GK, RHOF, TMEM38A, EFNB1, TIMM50, MYO5A, ROCK2, ADCK1, NRDC, LUC7L, KLHL42, AHNAK2, GNA15, HPCAL1, UQCRFS1, NDUFS8, NCAM1, SCYL1, UBTF, SUCLG2, SYT12, ENTPD1, PITPNB, CBX5, MACF1, FBXW9, PIGS, RBMXL1, PDS5B, EPB41L3, SORBS3, PSMB9, RTN4IP1, SGPL1, RPS24, ANKHD1, DPYSL5, BBS4, ROGDI, SLC6A17, PLEKHO2, ABLIM2, IKBIP, GGA3, PPME1, ASPNAT, CPSF1, ACTR3B, MYLK, PON2, EPM2A, ILK, USP7, SQOR, MTAP, CSPG5, MTOR, ANKRD17, CASTOR2, CACHD1, DST, CES1, PCM1, PPP1R16B, PPIP5K1, CORO2B, RASAL1, KRT14, AIMP2, MDH2, SAXO6, PIGT, FRZB, GFAP, ENSA, ARHGEF1, GALM, TANC2, STEAP3, DHX36, NHLRC2, UNC5A, WSB2, UBR7, NUMBL, PLEKHA5, ADGRG1, COLGALT1, SF3A1, RNF114, TNS2, TSPYL4, TACC2, SH2D5, TBC1D10A, PITPNM3, SET, ALPL, UCHL5, HMGCLL1, TYW3, TMEFF1, PTK2B, SEZ6L2, ARMCX3, CUL1, AKR1C1, PALLD, IGSF21, BCAS3, THY1, IFIT3, ADCYAP1R1, CNKSR3, TMPO, SNTB1, FRMD4A, IGLON5, CYP20A1, SERINC3, RPS27A, HTRA1, MTRR, RANBP3, STAG2, UQCRH, LHPP, GOLGA5, SLC12A4, EGLN1, RTN1, IQSEC1, ARFGEF1, YWHAZ, KIF5B, PIK3R4, STK24, SEC31A, IKBKG, NFKB2, FCGR2A, SMARCC2, SEL1L, GIT1, SPTAN1, VASP, TMEM121B, PARD6A, OSBPL8, TUSC3, PDPR, CMTM4, SKAP2, CHML, NSDHL, CISD1, CALCOCO1, NPM1, SYNE3, ARHGEF17, CCT7, LMNB2, B9D1, PHF10, SORCS1, MGLL, C5orf24, MIMS1, PAFAH1B1, PAFAH1B3, PXN, ADCY1, SNCA, GAPDH, NEDD4, HECTD1, GLG1, RIMS1, SST, MRPS27, NTAN1, APPL2, PLAA, NEDD4L, PHGDH, ABCB8, MEAK7, RTF2, CHURC1, ACTR1A, RABEP1, DCTN4, OPA1, CRBN, DDX46, BRSK2, AP3B2, YPEL4, VWA5B2, LTN1, FBXL18, CDC42, CACNA2D1, KCNB2, PCID2, KIAA1549, RALA, LZTS1, HLA-F, TPPP, POGLUT3, ADPRH, EHBP1L1, MED4, FARSA, HGS, MRPS22, ZC3HAV1, CDC73, STX6, CRYM, NWD2, LARP6, EFR3A, DOCK2, DPYSL3, PKN2, OGDH, TUBA4A, EIF6, ARVCF, STRN, ANXA1, MCTS1, MRPS12, CPNE5, PHACTR1, CLCC1, USP40, TIMM22, TCEA1, BCAR3, G3BP1, ANO6, RUFY1, POMGNT2, LEO1, PLCH2, RSPRY1, PHYKPL, APRT, NDUFB8, R3HDM2, BLVRB, GYG1, GSKIP, SLC25A11, ADD3, LMF1, TSC22D2, MRPL41, PARVB, GPM6B, MAN1C1, TAP2, SNAP25, KIF1C, JAKMIP1, GNB5, ICAM1, TECPR2, DKK3, RALBP1, MIF4GD, VDAC3, WDR82, HPCA, OTUB1, TWF2, PCDHAC2, HM13, POLR2G, TOMM6, ALDH6A1, SRSF2, SLC38A3, MYH7B, MRPS15, DNAJC6, AKR7A2, RBM8A, PPP1R14C, IFT43, CRABP1, PCYT1A, CREB1, PDE5A, DNM1L, CCT4, IRAG1, NECTIN1, C1QC, PVR, PLEKHO1, BIN2, OGT, SDC2, ADIRF, ATG2A, PHKG1, SCAF11, PARD3, SH3BGRL, CLIP3, SHANK2, PFN2, SYT6, GDPD1, PACSIN2, PAK1IP1, P4HA1, RBM25, TUBB8, C12orf57, CSTB, ANKRD18A, GOLIM4, MAGED2, TOR1AIP1, NASP, LDHA, PDZD11, PLCB1, SLC25A51, PPP3CB, ARHGEF26, EPB41, MFN2, RPTOR, OPLAH, HLA-B, LMO7, TRAPPC1, NNT, PYM1, TRIM3, MCTP1, GARNL3, ALDH3A2, RHOA, RHOB, CSRP1, C2CD4C, GRK6, TSPO, RHOT1, PRMT8, DNM3, KRI1, PTPRF, HEMK2, EPHA4, PLP2, COTL1, TPT1, RAB10, PSMD9, YARS1, CIAPIN1, CBX1, ARPIN, CADM2, KNDC1, HID1, MORF4L1, NAGK, ARHGEF6, GAS7, SETDB1, PTGR1, UPF2, TUBB2A, PARVA, CCDC177, CTTNBP2, CRELD1, RCAN1, PREX1, SCN2A, ISCU, PLCD1, TCEAL4, PTGR3, DPP6, RNMT, SCAF4, MAPK1, LGI2, DCX, AK2, TBXAS1, SMC1A, FAT1, NUP153, TBCC, HEATR5B, KIAA1671, SFXN4, FLNA, TSEN15, MTHFD1, WBP2, S100B, TKFC, SNX32, MORC2, PRPF4, CYCS, TMEM222, DGKH, FBXL16, USP11, PPEF1, MX1, BMP2K, NUDT14, BUB3, BCLAF1, ZC3H18, STT3A, TCP11L1, ABHD14B, PPIL4, TIMM8A, NUBP2, RNF20, CTSD, TBC1D17, SMARCA1, ZFP36L1, PSMA2, ARHGAP10, RUFY3, THNSL1, KCNJ4, GBF1, SC5D, ARHGAP20, TBK1, GCLM, CAVIN2, DPF2, CCM2, SCN2B, RTN4, LSP1, ZFAND5, TFAM, OAS2, NFKB1, PRRT3, FSTL1, RSRC2, PTCD3, CPTP, MFF, DHRS13, SNAP91, CDK16, HLA-DPA1, STXBP5L, NDUFB2, IL1RAPL1, PYGL, REEP2, TARDBP, PPP1R3F, C3orf38, NDEL1, ECPAS, SRCIN1, PDK2, BAIAP2, NUMA1, COMMD1, TBC1D2B, CYP2U1, PAK3, EEIG2, CALD1, IDH3G, ARID1A, TERF2IP, S100A1, UCHL1, SRSF10, LANCL2, NRBP1, CD74, RUSF1, THOC5, PRKCB, SORCS3, RSF1, WNK2, PTGS1, GTF2I, MDN1, PPP2R5E, STOM, PRKRA, SLC25A6, PEX5L, KTN1, APCS, TBC1D10B, STAT3, GNAI1, TM9SF1, STK39, MTSS2, TTBK1, LTA4H, GOLGA7B, KANK1, SORD, SNX4, DTNA, DBN1, CDH2, RAD21, TXN, SLC22A5, DIDO1, ATP6V1G2, USF2, GAP43, ADA2, OLFM2, DTX3L, AKT2, FAM167A, KCNK1, UTRN, SYNGAP1, DLD, WASHC2A, RAVER2, TAGLN3, RBM39, RPL4, PGAM2, PTPRC, LPP, CHST6, PEA15, MPST, FLNC, TMEM11, TM9SF2, CLTA, CHDH, THADA, NHSL1, PLIN3, DYNC1I1, MRPS23, ITGA3, SON, PDHX, CORT, LRRTM1, KLC4, ARHGEF2, CWC15, DHRS11, KLHL22, HECW2, PHPT1, NRXN3, PPP5C, FDFT1, DDAH2, RAB3GAP2, RBCK1, YPEL5, STON2, DYNC1LI1, ARHGAP5, UBLCP1, NUP37, CTNND2, SLC4A10, FLNB, IARS1, EDF1, ARHGEF11, UBTD1, RALGAPB, GJB6, GNS, WDR13, PDLIM4, NDUFB11, DCLK2, DSTN, ABCB10, PRPF18, FSD1, PPP1CA, RALGAPA2, TMEM94, FBXO42, SAFB, DCUN1D1, CCDC22, EXOSC6, PDHA1, RPL26, ACTN2, MRPL27, B2M, HLA-A, GRAMD2B, OGFRL1, MTMR2, TCF12, STAG1, PHYHD1, RAP2C, ITGAV, PKN1, COX7B, NDUFS1, HEXD, ATP2A2, ACSS3, RSU1, ISOC1, SGCB, SRI, VWA5A, SLC30A3, MRPL53, INTS3, TRIM47, RARS1, PHYHIP, RUVBL1, PDE4DIP, RIPK1, THRAP3, RPL30, ATRN, BAZ1B, PITPNC1, RNF14, USP12, PPIH, ARHGAP35, UNC5B, PEAK1, GNG12, SHC3, EHD2, LAMA1, AKR1B1, FABP5, IPO7, SPG7, GPT, FRMD8, CD109, SLC20A2, PADI2, FBXW2, RDH11, ACADVL, HMGB2, ERLIN2, S100A2, FASTKD4, LRFN4, CALCOCO2, CASP1, PIN1, SLC25A22, HNRNPF, SRPK2, EPHX1, TMX1, MIGA1, VCL, ULK1, ECHDC1, POLRMT, GSDME, PAWR, KALRN, PCOLCE, MTMR3, COG1, ICA1, CKMT1A, MACROD1, ZNF185, LRFN2, ACSL4, NFU1, KIF1A, CCDC93, EGFR, SRXN1, TRIP6, C1QB, RPS6KA2, SART1, PLXNA1, CMC2, PLCL2, GPATCH11, C1QA, NEK9, SH3BGRL2, IDH1, CFAP418, RTCB, HSD17B10, MRPL58, RETREG2, CDIP1, CA5B, NDUFV1, CCDC43, UBE3A, UBA7, TRIM56, FAM219A, GIPC1, PLSCR4, PRKRIP1, PSAT1, FAM3C, NCKAP1, FBXO2, IFT140, PARVG, RAPH1, IDH2, CRTC3, GMPR, CLU, HACD3, HERC4, MOB1B, DGKI, LINGO1, SLC9A1, INPP5D, CNTN1, TUBB2B, MAPK8IP2, SLC17A8, RAP1GAP, IDH3A, EEF2K, AP1S1, AKR7A3, C2CD2L, NDUFB6, SCRN1, CNN3, SMARCE1, GATD1, RGCC, PGM2L1, SNTA1, HSPA1B, PPP2CB, RFTN2, MTMR9, PCSK1, NOCT, EFEMP2, OCLN, CORO2A, FAH, STMN3, UBE2O, NCOA4, PLXNB1, SPEN, IQGAP2, PARP10, CYC1, VTA1, ANP32B, AP2A2, ASAH1, MAP7D2, CLUH, RPL7A, UBE2B, DDB1, CLIC1, MAOB, COX7C, NFYB, IL18, HEBP2, YBX1, MT-ND3, CBLN4, GRIN1, DPYD, BBOX1, RBBP7, ALOX5AP, MRPS31, CTSB, CAPG, PACSIN3, CAMK4, RBM15, TOM1L2, SLC39A10, RAB27A, AP2B1, NEDD8-MDP1, DDX23, DGKZ, LGALS3, DCTN1, ABI2, ASPHD2, VDAC1, LUC7L3, FAM107A, FTL, NMI, ITGB5, ITGAL, LAMTOR1, SRR, HOMER1, PDS5A, CAMK1G, NEGR1, RPL21, SHISA4, CDK5, TSC2, GALT, NMD3, PECAM1, SEC61A2, BLTP1, PLEKHH1, KATNB1, ACIN1, RAC1, CPEB2, EHD4, TPP1, FMC1-LUC7L2, UQCC6, COX4I1, NEURL1, LPGAT1, ABHD12, RAB31, PPP2R5D, IP6K1, HMGA1, DMTN, CLDN10, SEC24C, SLC25A4, TNS1, NDUFB3, TCTN2, ELMO2, MRPS18B, VAV1, PPP1R18, TPR, SMAD4, NAA25, ATP5F1E, CABIN1, MARK1, PRR36, JAKMIP2, C4A, TTC28, PTGES2, RASGRF1, EPB41L2, FAM120C, YAP1, MSI2, FLT1, ATL1, DLG4, PTRHD1, MRPL44, ROBO2, KCNQ2, SLC7A1, NHERF2, FXYD6, RPL6, KANK2, NAPG, CCDC9, EFHD2, CAMK2A, CYBRD1, GRM3, NUP43, COPS3, GPHN, RBM14, HSPB6, RPL35, PARP9, PRKD1, S100A11, DNM2, KPNA3, ATP1A1, RHPN2, FKBP8, COPS5, CFDP1, SELENOS, ADH5, EPS8, SDHA, PNN, VGF, MRPL50, TTC19, TJP2, LMTK3, PDHB, HIKESHI, VAPB, SUN2, MRPS18A, DGKQ, ROCK1, ENAH, DENND10, SPTBN2, CDK14, PPFIA3, AKT3, UEVLD, MON2, MRPS7, FXYD1, PDYN, C17orf100, NUAK1, SELENOH, SRRT, PIP5K1C, YWHAG, DBT, MYOF, CLTC, NOTCH2, NBN, H2BC26, HINT1, AP2M1, TRIO, ARMC6, CDC42EP4, AMT, DEK, ERI3, TRIM36, PEG10, LYNX1, ASPH, BABAM1, ERO1A, NCOA5, CP, AP2S1, STMN2, RBBP9, BAG6, MYCBP2, EXOSC7, COX6C, CELF2, NDUFB10, RELCH, CMBL, CDKL5, RPS6KC1, NSFL1C, HABP4, PRKCQ, PLXNA4, SWAP70, PDE4D, RILPL1, ANKIB1, SERPINH1, CDH8, LRRC8B, SUPT6H, PLEKHA7, CS, CPLX1, SLC39A12, RPAP3, KCNMA1, RNPEP, TDRP, CLVS1, NDUFS6, UBE2M, NTN1, NDUFA8, HADHA, IFIT2, BBS2, CERS1, ALKBH5, JMY, FAS, STAB1, CACNG8, VAPA, RCSD1, SEC24A, IQGAP1, TUBB4B, ITSN2, MCRIP1, SCIN, NBEA, RBBP4, RABGAP1, TUBA1A, ARHGDIB, CALM2, ING1, COX5A, RAB2B, RAB18, RASAL2, EPDR1, NRCAM, MRPL38, GPS1, MRPS33, EMILIN1, PSMB10, KLHL3, MLIP, GSK3B, PACSIN1, GDPD5, EXOC1, FGF2, EPB41L1, HINT2, PCDHGC5, CGGBP1, TKT, TASOR, RAB14, CDC34, CBFB, MSRB3, UQCRC1, DNPEP, ANKS1B, TTPAL, TRIP10, DAG1, TMEM67, VCAM1, SYNJ1, LMAN1, ABR, SMYD2, CNPY4, RTN4R, OCIAD2, WDR5, HMGN5, THOP1, RNF214, RIGI, RFX1, YJEFN3, CLIP2, RPL24, SRPRA, CTDSPL, GSK3A, HLA-DRA, HERC1, TRIM25, TRIAP1, MT2A, TSR3, RAB3A, TIMM10, PBXIP1, ZFP91, RCBTB2, NDUFC2, AHNAK, TMEM178B, SART3, HYOU1, WASF2, MAD1L1, SPON1, ARHGEF4, NIPSNAP1, MAP1B, SPATS2L, TSPAN2, SCPEP1, IMMP2L, PCLO, UBE2I, LGALS9C, ANK3, LRRFIP1, HSDL2, LPCAT3, NFS1, MAGEE1, ACTR10, GM2A, KIFAP3, CETN2, ANXA5, CHCHD3, UBXN6, CYBB, NETO1, MGAT1, C6orf136, MYH9, RAB35, SDHB, CYGB, S100A16, MAP3K20, DIRAS1, PLCD3, HOOK3, SLIT2, CCNY, S100A6, GCA, KCNN3, ACTN4, C4B, CLPTM1, PRKCZ, PCYT1B, SLC13A5, SPAG1, MAPT, ITGA6, WDR7, PRRT2, ASAP2, AKAP19, COLEC12, NARS1, CRACDL, KIF2A, ATP6V1H, AMOT, BSN, EIF2B1, SCGN, FBP1, AP1S2, AP3D1, FAM50A, PTTG1IP, SLC25A44, SNX2, TRIR, TXNRD1, MTPAP, UBE2V2, PGAM5, CRK, YWHAB, PPFIA2, NFKBIB, PITPNM1, POLR2C, STX3, TUBAL3, RAMAC, ZC2HC1A, TRAPPC3, ANK2, ANKRD45, SORBS1, RAB13, INPP4A, CLSTN1, DTYMK, PDE4B, LIMA1, PML, ASAP1, ZDHHC5, DPY19L3, SLC25A36, SMAD1, RANBP2, FER, UBR4, ILKAP, ELAVL4, ITGA7, AGK, PCYOX1L, SLIRP, SLC2A3, GMFG, PDLIM5, BDH1, SLC39A14, PPIP5K2, PPP1R9B, SLC4A8, MED22, HTATSF1, CGNL1, LRRC4B, GRN, APP, UBTD2, LRRC73, EEPD1, DCLK1, CBARP, PYCARD, METTL16, VPS52, FABP7, VPS26A, FBLN1, UBE2H, MT-CO2, ITPR2, TUBA1C, RPL14, PHAF1, CFL1, SERPINF1, NUP133, MT1F, KBTBD3, REXO2, DNAJB4, RGS7, AIP, MAPKAPK2, INA, RELA
